Paper: PMC11367865
Gene lists read by software from the paper's tables and supplementary files (Rummagene). Names were converted to human gene symbols, whatever the organism studied; row order is not kept.

Column: 40164_2024_Article_552.nxml-Table_1-Names
Genes (23): ARIH1, COPS5, CUL3, CUL4A, HUWE1, MDM2, MIB2, NEDD4, OTUB1, OTUB2, RBX1, RNF146, SPOP, STUB1, TNFAIP3, TRAF6, TRIM21, TRIM29, UBQLN4, USP2, USP22, USP7, USP8

Column: 40164_2024_Article_552.nxml-Table_2-Names
Genes (12): AMFR, CYLD, FBXO38, FBXW7, KLHL22, TNFAIP3, TRAF6, TRIM21, TRIP12, USP14, USP22, USP5

Column: 40164_2024_Article_552.nxml-Table_2-Immune_checkpoint
Genes (5): CD47, CTLA4, IDO1, NT5E, VTCN1
